Gene lists read by software from the paper's tables and supplementary files (Rummagene). Names were converted to human gene symbols, whatever the organism studied; row order is not kept.

Genes (16): BMP2, CDKN2A, EGFR, FOXA1, HOXA10, HOXA13, HOXA2, HOXA7, HOXB2, HOXB7, HOXC6, HOXD13, LHX2, OTX1, PAX5, SNAI2
Column: ijms-25-09979.nxml-Table_2-Carcinoma

Paper: PMC11432412
